Gene lists read by software from the paper's tables and supplementary files (Rummagene). Names were converted to human gene symbols, whatever the organism studied; row order is not kept.

Genes (7): CD8A, CHEK1, CD163, CD68, CD19, CD274, CD4
Column: 41698_2025_1064_MOESM1_ESM.pdf-0-Antibody

Paper: PMC12317078
